Paper: PMC10244677
Source: Rummagene, which extracts columns of genes from supplementary tables. Genes are given as human symbols even where the study used another organism, and not in the table's order.

Column: Table1.XLSX-Table_S1-Unnamed_11
Caption: Click here for additional data file
Genes (488): ABCC4, ABCD1, ABHD11, ABHD12, ABHD17B, ABR, ACIN1, ACKR3, ACOT11, ACSBG1, ACSL1, ACTN4, ADAMTS13, ADGRV1, ADORA2A, ADRB2, AFF1, AGAP1, AGAP3, AGPAT2, AGPAT3, AHNAK, AKIRIN1, AKT2, ALAS1, ALDH1A2, AMOTL1, ANKRD11, ANKRD13D, ANKRD16, AP3D1, AP5Z1, APC2, APMAP, APPL2, ARF1, ARF6, ARHGAP4, ARHGAP45, ARHGAP8, ARSA, ASCC2, ASPH, ATN1, ATP11A, ATP4B, ATP6V0D1, ATXN7L1, B3GALT6, BAG3, BAIAP2, BBIP1, BCL3, BCL9, BCL9L, BCOR, BCR, BHLHA15, BICD2, BIN1, BLOC1S4, BOK, BRAF, BRD4, BRI3, BTD, C13orf46, C16orf86, C1QTNF6, C1orf116, C1orf174, C6orf132, CACNG4, CALML5, CAMKK1, CANT1, CARNS1, CBFA2T2, CBX3, CBX4, CBY3, CCDC200, CCDC85B, CCDC88C, CCND1, CCNK, CD300LG, CD9, CDC34, CDC42BPG, CDC42EP4, CDH1, CDR2L, CEBPB, CENPP, CENPX, CHD2, CHD8, CHD9, CHGA, CHMP4B, CHSY1, CIRBP, CKB, CLDN4, CLIP1, CLUH, CMIP, CNNM4, CNOT12, CNP, COL9A3, COMTD1, COPG1, CPT1A, CRAT, CRTC1, CSNK1D, CSNK1G2, CTBP1, CTBP2, CTDSPL, CTNND1, CTSH, CUL4A, CYB5A, CYTH1, CYTH3, DAGLA, DAZAP1, DCAF7, DCP1A, DCUN1D2, DDB1, DENND11, DIDO1, DIP2C, DLGAP4, DNAAF5, DNAH5, DNAJB12, DNAJC19, DNAJC5, DTNB, DUSP8, DVL1, DYNLL1, DYRK1A, EDEM3, EEF1D, EEF2K, EEIG1, EFNA1, EFNA3, EFNA5, EGFR, EHF, EHMT1, EIPR1, ELAVL1, ELL, ELOVL7, EMC3, ENDOD1, EPB41L4B, EPHB3, EPN2, EPS8L2, ERBB2, ERGIC1, ERN1, ETV3, EVI5, EXOSC7, EXPH5, EYA3, FAAH, FAAP20, FAM193B, FAM47E, FASN, FBRSL1, FBXL17, FBXL5, FKBP5, FLNB, FLYWCH1, FOLH1, FOXA1, FOXH1, FOXJ2, FOXK2, FOXO3, FOXO6, FUT6, FYCO1, GAS2L1, GATA2, GATAD2A, GCLM, GDF15, GDPGP1, GET4, GMEB2, GNA11, GNAZ, GNG13, GPER1, GPR137, GPR179, GPR84, GPRC5C, GPRIN2, GPT2, GRAMD4, GRB10, GTPBP1, GUCD1, H2AC6, H6PD, HDAC11, HDGF, HDLBP, HES6, HIPK2, HNRNPAB, HNRNPH3, HRC, HRH3, HS6ST1, HSDL2, HSPA9, HSPB1, IBA57, IER5, INPP5A, ITPKB, JADE2, JUP, KCNIP3, KDM4B, KDM6A, KDM6B, KIAA0232, KIAA0319L, KIAA1671, KLF13, KLF9, KLHL25, KLK2, KMT5A, KMT5B, KRTCAP2, LAMC1, LANCL2, LCOR, LDLR, LIG3, LIMCH1, LIMD1, LIMS1, LLGL2, LMAN1L, LMNA, LMO4, LNX2, LRIG1, LRP5, LRRC14, LRRC4, LRRFIP1, LSM4, LTBP3, LTBP4, MACF1, MAFK, MAML3, MAOA, MAP7D1, MAPK11, MBOAT2, MBP, MCF2L, MEF2D, MESP1, MGAT1, MICAL3, MICALL2, MKNK2, MLLT1, MLPH, MLXIP, MMP15, MNT, MORF4L1, MRFAP1, MRPL41, MRPL48, MRRF, MYLK, NADK, NAP1L1, NAPA, NAV1, NDST1, NDUFB4, NEDD4L, NHLRC3, NHSL3, NIBAN2, NKX6-2, NPTN, NR4A1, NSMF, NSUN2, NTHL1, NUAK2, NUMA1, NUP50, NUPR1, OGDH, OSBPL5, OSER1, PACSIN2, PARP1, PBOV1, PCMTD2, PDE10A, PDXK, PDZRN3, PEMT, PEX10, PEX14, PGAP6, PHAF1, PIGT, PIK3C2B, PIM3, PIP5K1A, PITPNA, PKP1, PLA2G6, PLCB4, PLEKHA6, PLEKHF1, PLEKHG6, PLXNA1, PLXNB2, PNKP, POLDIP3, POLR3H, PPP2R1B, PPP2R2D, PPP6R2, PPP6R3, PRKACB, PRKCD, PRKCH, PRR7, PRRC2B, PRXL2B, PSCA, PTPRF, PTS, PXN, RAB20, RAB35, RAB40C, RAC1, RAD54L2, RAF1, RAI1, RALGDS, RANBP3, RAPGEF3, RARA, RASEF, RASSF5, RB1CC1, RBCK1, REM2, RERE, RGS14, RIPK4, RNF4, RPL36, RPN1, RPRD1B, RTN4, SACK1C, SBNO2, SCAMP4, SCGB3A1, SDC1, SEL1L, SEMA4D, SEPTIN9, SERINC5, SH3BP4, SHANK2, SHISA5, SIDT2, SIL1, SKI, SKP1, SLC19A1, SLC22A23, SLC25A10, SLC25A25, SLC25A33, SLC35F2, SLC35F6, SLC37A1, SLC43A1, SLC45A3, SLC49A3, SLC66A2, SLC7A1, SMAP2, SMNDC1, SOX13, SPATA2, SPDEF, SREBF1, ST14, STEAP2, STK11, STK40, SUN1, SUN2, SYBU, SYNGAP1, SYNGR2, SYTL1, TACC3, TACR2, TBC1D10A, TBC1D14, TBC1D9B, TBX3, TEX44, THRA, TIMP2, TKT, TLE3, TMC6, TMEM184A, TMEM8B, TMPRSS2, TOM1L2, TPPP3, TRA2B, TRAPPC9, TRIM26, TRIM8, TRIOBP, TSC22D3, TUBB4B, UBALD1, UBE2H, UBE2L3, UBE2V1, UBTD2, UCK2, UIMC1, UPF1, UQCC2, USP54, UTRN, VASN, VGLL4, VIPR1, VPS13D, WBP1L, WNK2, WNT7A, WWC1, XIRP1, ZBTB16, ZBTB38, ZBTB7B, ZDHHC7, ZFP36, ZMIZ1, ZMIZ2, ZNF507, ZNF746, ZP3

Column: Table1.XLSX-Table_S1-Unnamed_12
Caption: Click here for additional data file
Genes (482): ABCC4, ABCD1, ABHD11, ABHD12, ABHD17B, ABR, ACIN1, ACKR3, ACOT11, ACSBG1, ACSL1, ACTN4, ADAMTS13, ADGRV1, ADORA2A, ADRB2, AFF1, AGAP1, AGAP3, AGPAT2, AGPAT3, AHNAK, AKIRIN1, AKT2, ALAS1, ALDH1A2, AMOTL1, ANKRD11, ANKRD13D, ANKRD16, AP3D1, AP5Z1, APC2, APMAP, APPL2, ARF1, ARF6, ARHGAP4, ARHGAP45, ARHGAP8, ARSA, ASCC2, ASPH, ATN1, ATP11A, ATP4B, ATP6V0D1, ATXN7L1, B3GALT6, BAG3, BAIAP2, BBIP1, BCL3, BCL9, BCL9L, BCOR, BCR, BHLHA15, BICD2, BIN1, BLOC1S4, BOK, BRAF, BRD4, BRI3, BTD, C13orf46, C16orf86, C1QTNF6, C1orf116, C1orf174, C6orf132, CACNG4, CALML5, CAMKK1, CANT1, CARNS1, CBFA2T2, CBX3, CBX4, CBY3, CCDC200, CCDC85B, CCDC88C, CCND1, CCNK, CD300LG, CD9, CDC34, CDC42BPG, CDC42EP4, CDH1, CDR2L, CEBPB, CENPP, CENPX, CHD2, CHD8, CHD9, CHGA, CHMP4B, CHSY1, CIRBP, CKB, CLDN4, CLIP1, CLUH, CMIP, CNNM4, CNOT12, CNP, COL9A3, COMTD1, COPG1, CPT1A, CRAT, CRTC1, CSNK1D, CSNK1G2, CTBP1, CTBP2, CTDSPL, CTNND1, CTSH, CUL4A, CYB5A, CYTH1, CYTH3, DAGLA, DAZAP1, DCAF7, DCP1A, DCUN1D2, DDB1, DIDO1, DIP2C, DLGAP4, DNAAF5, DNAH5, DNAJB12, DNAJC19, DNAJC5, DTNB, DUSP8, DVL1, DYNLL1, DYRK1A, EDEM3, EEF1D, EEF2K, EEIG1, EFNA1, EFNA3, EFNA5, EGFR, EHF, EHMT1, EIPR1, ELAVL1, ELL, ELOVL7, EMC3, ENDOD1, EPB41L4B, EPHB3, EPN2, EPS8L2, ERBB2, ERGIC1, ERN1, ETV3, EVI5, EXOSC7, EXPH5, EYA3, FAAH, FAAP20, FAM193B, FAM47E, FASN, FBRSL1, FBXL17, FBXL5, FKBP5, FLNB, FLYWCH1, FOLH1, FOXA1, FOXH1, FOXJ2, FOXK2, FOXO3, FOXO6, FUT6, FYCO1, GAS2L1, GATA2, GATAD2A, GCLM, GDF15, GDPGP1, GET4, GMEB2, GNA11, GNAZ, GNG13, GPER1, GPR137, GPR179, GPR84, GPRC5C, GPRIN2, GPT2, GRAMD4, GRB10, GTPBP1, GUCD1, H6PD, HDAC11, HDGF, HDLBP, HES6, HIPK2, HNRNPAB, HNRNPH3, HRC, HRH3, HS6ST1, HSDL2, HSPA9, HSPB1, IBA57, IER5, INPP5A, ITPKB, JADE2, JUP, KCNIP3, KDM4B, KDM6A, KDM6B, KIAA0232, KIAA0319L, KIAA1671, KLF13, KLF9, KLHL25, KLK2, KMT5A, KMT5B, KRTCAP2, LAMC1, LANCL2, LCOR, LDLR, LIG3, LIMCH1, LIMD1, LIMS1, LLGL2, LMAN1L, LMNA, LMO4, LNX2, LRIG1, LRP5, LRRC14, LRRC4, LRRFIP1, LSM4, LTBP3, LTBP4, MACF1, MAFK, MAML3, MAOA, MAP7D1, MAPK11, MBOAT2, MBP, MCF2L, MEF2D, MESP1, MGAT1, MICAL3, MICALL2, MKNK2, MLLT1, MLPH, MLXIP, MMP15, MNT, MORF4L1, MRFAP1, MRPL41, MRPL48, MRRF, MYLK, NADK, NAP1L1, NAPA, NAV1, NDST1, NDUFB4, NEDD4L, NHLRC3, NHSL3, NKX6-2, NPTN, NR4A1, NSMF, NSUN2, NTHL1, NUAK2, NUMA1, NUP50, NUPR1, OGDH, OSBPL5, OSER1, PACSIN2, PARP1, PBOV1, PCMTD2, PDE10A, PDXK, PDZRN3, PEMT, PEX10, PEX14, PHAF1, PIGT, PIK3C2B, PIM3, PIP5K1A, PITPNA, PKP1, PLA2G6, PLCB4, PLEKHA6, PLEKHF1, PLEKHG6, PLXNA1, PLXNB2, PNKP, POLDIP3, POLR3H, PPP2R1B, PPP2R2D, PPP6R2, PPP6R3, PRKACB, PRKCD, PRKCH, PRR7, PRRC2B, PRXL2B, PSCA, PTPRF, PTS, PXN, RAB20, RAB35, RAB40C, RAC1, RAD54L2, RAF1, RAI1, RALGDS, RANBP3, RAPGEF3, RARA, RASEF, RASSF5, RB1CC1, RBCK1, REM2, RERE, RGS14, RIPK4, RNF4, RPL36, RPN1, RPRD1B, RTN4, SACK1C, SBNO2, SCAMP4, SCGB3A1, SDC1, SEL1L, SEMA4D, SERINC5, SH3BP4, SHANK2, SHISA5, SIDT2, SIL1, SKI, SKP1, SLC19A1, SLC22A23, SLC25A10, SLC25A25, SLC25A33, SLC35F2, SLC35F6, SLC37A1, SLC43A1, SLC45A3, SLC49A3, SLC7A1, SMAP2, SMNDC1, SOX13, SPATA2, SPDEF, SREBF1, ST14, STEAP2, STK11, STK40, SUN1, SUN2, SYBU, SYNGAP1, SYNGR2, SYTL1, TACC3, TACR2, TBC1D10A, TBC1D14, TBC1D9B, TBX3, TEX44, THRA, TIMP2, TKT, TLE3, TMC6, TMEM184A, TMEM8B, TMPRSS2, TOM1L2, TPPP3, TRA2B, TRAPPC9, TRIM26, TRIM8, TRIOBP, TSC22D3, TUBB4B, UBALD1, UBE2H, UBE2L3, UBE2V1, UBTD2, UCK2, UIMC1, UPF1, UQCC2, USP54, UTRN, VASN, VGLL4, VIPR1, VPS13D, WBP1L, WNK2, WNT7A, WWC1, XIRP1, ZBTB16, ZBTB38, ZBTB7B, ZDHHC7, ZFP36, ZMIZ1, ZMIZ2, ZNF507, ZNF746, ZP3

Column: Table1.XLSX-Table_S1-Unnamed_13
Caption: Click here for additional data file
Genes (481): ABCC4, ABCD1, ABHD11, ABHD12, ABHD17B, ABR, ACIN1, ACKR3, ACOT11, ACSBG1, ACSL1, ACTN4, ADAMTS13, ADGRV1, ADORA2A, ADRB2, AFF1, AGAP1, AGAP3, AGPAT2, AGPAT3, AHNAK, AKIRIN1, AKT2, ALAS1, ALDH1A2, AMOTL1, ANKRD11, ANKRD13D, ANKRD16, AP3D1, AP5Z1, APC2, APMAP, APPL2, ARF1, ARF6, ARHGAP4, ARHGAP45, ARHGAP8, ARSA, ASCC2, ASPH, ATN1, ATP11A, ATP4B, ATP6V0D1, ATXN7L1, B3GALT6, BAG3, BAIAP2, BBIP1, BCL3, BCL9, BCL9L, BCOR, BCR, BHLHA15, BICD2, BIN1, BLOC1S4, BOK, BRAF, BRD4, BRI3, BTD, C13orf46, C16orf86, C1QTNF6, C1orf116, C1orf174, C6orf132, CACNG4, CALML5, CAMKK1, CANT1, CARNS1, CBFA2T2, CBX3, CBX4, CBY3, CCDC200, CCDC85B, CCDC88C, CCND1, CCNK, CD300LG, CD9, CDC34, CDC42BPG, CDC42EP4, CDH1, CDR2L, CEBPB, CENPP, CENPX, CHD2, CHD8, CHD9, CHGA, CHMP4B, CHSY1, CIRBP, CKB, CLDN4, CLIP1, CLUH, CMIP, CNNM4, CNOT12, CNP, COL9A3, COMTD1, COPG1, CPT1A, CRAT, CRTC1, CSNK1D, CSNK1G2, CTBP1, CTBP2, CTDSPL, CTNND1, CTSH, CUL4A, CYB5A, CYTH1, CYTH3, DAGLA, DAZAP1, DCAF7, DCP1A, DCUN1D2, DDB1, DIDO1, DIP2C, DLGAP4, DNAAF5, DNAH5, DNAJB12, DNAJC19, DNAJC5, DTNB, DUSP8, DVL1, DYNLL1, DYRK1A, EDEM3, EEF1D, EEF2K, EEIG1, EFNA1, EFNA3, EFNA5, EGFR, EHF, EHMT1, EIPR1, ELAVL1, ELL, ELOVL7, EMC3, ENDOD1, EPB41L4B, EPHB3, EPN2, EPS8L2, ERBB2, ERGIC1, ERN1, ETV3, EVI5, EXOSC7, EXPH5, EYA3, FAAH, FAAP20, FAM193B, FAM47E, FASN, FBRSL1, FBXL17, FBXL5, FKBP5, FLNB, FLYWCH1, FOLH1, FOXA1, FOXH1, FOXJ2, FOXK2, FOXO3, FOXO6, FUT6, FYCO1, GAS2L1, GATA2, GATAD2A, GCLM, GDF15, GDPGP1, GET4, GMEB2, GNA11, GNAZ, GNG13, GPER1, GPR137, GPR179, GPR84, GPRC5C, GPRIN2, GPT2, GRAMD4, GRB10, GTPBP1, GUCD1, H6PD, HDAC11, HDGF, HDLBP, HES6, HIPK2, HNRNPAB, HNRNPH3, HRC, HRH3, HS6ST1, HSDL2, HSPA9, HSPB1, IBA57, IER5, INPP5A, ITPKB, JADE2, JUP, KCNIP3, KDM4B, KDM6A, KDM6B, KIAA0232, KIAA0319L, KIAA1671, KLF13, KLF9, KLHL25, KLK2, KMT5A, KMT5B, KRTCAP2, LAMC1, LANCL2, LCOR, LDLR, LIG3, LIMCH1, LIMD1, LIMS1, LLGL2, LMAN1L, LMNA, LMO4, LNX2, LOC124904542, LRIG1, LRP5, LRRC14, LRRC4, LRRFIP1, LSM4, LTBP3, LTBP4, MACF1, MAFK, MAML3, MAOA, MAP7D1, MAPK11, MBOAT2, MBP, MCF2L, MEF2D, MESP1, MGAT1, MICAL3, MICALL2, MKNK2, MLLT1, MLPH, MLXIP, MMP15, MNT, MORF4L1, MRFAP1, MRPL41, MRPL48, MRRF, MYLK, NADK, NAP1L1, NAPA, NAV1, NDST1, NDUFB4, NEDD4L, NHLRC3, NHSL3, NKX6-2, NPTN, NR4A1, NSMF, NSUN2, NTHL1, NUAK2, NUMA1, NUP50, NUPR1, OGDH, OSBPL5, OSER1, PACSIN2, PARP1, PBOV1, PCMTD2, PDE10A, PDXK, PDZRN3, PEMT, PEX10, PEX14, PHAF1, PIGT, PIK3C2B, PIM3, PIP5K1A, PITPNA, PKP1, PLA2G6, PLCB4, PLEKHA6, PLEKHF1, PLEKHG6, PLXNA1, PLXNB2, PNKP, POLDIP3, POLR3H, PPP2R1B, PPP2R2D, PPP6R2, PPP6R3, PRKACB, PRKCD, PRKCH, PRR7, PRXL2B, PSCA, PTPRF, PTS, PXN, RAB20, RAB35, RAB40C, RAC1, RAD54L2, RAF1, RAI1, RALGDS, RANBP3, RAPGEF3, RARA, RASEF, RASSF5, RB1CC1, RBCK1, REM2, RERE, RGS14, RIPK4, RNF4, RPL36, RPN1, RPRD1B, RTN4, SACK1C, SBNO2, SCAMP4, SCGB3A1, SDC1, SEL1L, SEMA4D, SERINC5, SH3BP4, SHANK2, SHISA5, SIDT2, SIL1, SKI, SKP1, SLC19A1, SLC22A23, SLC25A10, SLC25A25, SLC25A33, SLC35F2, SLC35F6, SLC37A1, SLC43A1, SLC45A3, SLC49A3, SLC7A1, SMAP2, SMNDC1, SOX13, SPATA2, SPDEF, SREBF1, ST14, STEAP2, STK11, STK40, SUN1, SUN2, SYBU, SYNGAP1, SYNGR2, SYTL1, TACC3, TACR2, TBC1D10A, TBC1D14, TBC1D9B, TBX3, TEX44, THRA, TIMP2, TKT, TLE3, TMEM184A, TMEM8B, TMPRSS2, TOM1L2, TPPP3, TRA2B, TRAPPC9, TRIM26, TRIM8, TRIOBP, TSC22D3, TUBB4B, UBALD1, UBE2H, UBE2L3, UBE2V1, UBTD2, UCK2, UIMC1, UPF1, UQCC2, USP54, UTRN, VASN, VGLL4, VIPR1, VPS13D, WBP1L, WNK2, WNT7A, WWC1, XIRP1, ZBTB16, ZBTB38, ZBTB7B, ZDHHC7, ZFP36, ZMIZ1, ZMIZ2, ZNF507, ZNF746, ZP3

Column: Table1.XLSX-Table_S3-Table_S3_Informations_of_SE-associated_DEGs; Table1.XLSX-Table_S3-Unnamed_1; Table1.XLSX-Table_S4-Table_S4_Coefficients_of_SE-associated_DEGs_in_mCRPC_prognostic_model
Caption: Click here for additional data file
Genes (141): ABCC4, ABCD1, ACIN1, ADORA2A, ADRB2, AGPAT3, AHNAK, ALAS1, ALDH1A2, ANKRD11, ANKRD13D, AP3D1, APC2, ARF1, ASPH, BBIP1, BCL9, BCR, BRAF, BRD4, BTD, C1QTNF6, C1orf116, CCDC88C, CCNK, CD9, CDR2L, CHD8, CIRBP, CLIP1, CNOT12, COL9A3, COMTD1, CSNK1D, CSNK1G2, CUL4A, CYB5A, CYTH3, DLGAP4, DNAJC19, DNAJC5, DUSP8, EEF1D, EEF2K, EEIG1, EFNA1, EFNA3, EHMT1, ELOVL7, ENDOD1, EPS8L2, EXPH5, FAM193B, FAM47E, FASN, FBXL5, FKBP5, FLYWCH1, FOXA1, FOXK2, GATAD2A, GDF15, GNG13, GPER1, GPRIN2, GRAMD4, GRB10, HDGF, HES6, HIPK2, HRH3, HS6ST1, HSPB1, ITPKB, KDM6A, KIAA1671, KLF13, KLF9, KLK2, LANCL2, LIG3, LIMD1, LLGL2, LMO4, LNX2, LRP5, LRRC14, LRRC4, MACF1, MESP1, MKNK2, MLPH, MLXIP, MMP15, MORF4L1, MRFAP1, MYLK, NAP1L1, NAV1, NDST1, NHLRC3, NPTN, NR4A1, NSMF, PKP1, PLA2G6, PLXNA1, PPP2R2D, PRKACB, RAI1, RALGDS, RERE, RTN4, SBNO2, SEL1L, SKI, SKP1, SLC45A3, STK11, SYNGAP1, SYNGR2, SYTL1, TACC3, TMPRSS2, TRA2B, TRAPPC9, TRIM26, TRIOBP, UBALD1, UBE2H, UBE2V1, UBTD2, USP54, UTRN, VGLL4, WWC1, ZBTB16, ZBTB38, ZBTB7B, ZFP36, ZMIZ2

Column: Table1.XLSX-Table_S7-Table_S7_Detail_information_of_BET_inhibitor_sensitive_SE-associated_DEGs; Table1.XLSX-Table_S7-Unnamed_10
Caption: Click here for additional data file
Genes (35): ABCC4, AHNAK, APC2, CIRBP, COL9A3, COMTD1, DLGAP4, EEIG1, FKBP5, GDF15, GPER1, GPRIN2, GRAMD4, HDGF, ITPKB, KLK2, LLGL2, LNX2, MESP1, MKNK2, MMP15, NAV1, NR4A1, PKP1, PRKACB, SLC45A3, SYNGAP1, SYTL1, TACC3, TRAPPC9, TRIOBP, UBE2H, UBTD2, USP54, ZMIZ2

Column: Table1.XLSX-Table_S8-Unnamed_1
Caption: Click here for additional data file
Genes (7): ABCC4, CIRBP, FKBP5, GRAMD4, NAV1, PRKACB, TACC3

Column: Table1.XLSX-Table_S9-Table_S9_Primers_sequences
Caption: Click here for additional data file
Genes (8): ABCC4, CIRBP, FKBP5, GRAMD4, KLK3, NAV1, PRKACB, TACC3
